Paper: PMC9747967
Gene lists read by software from the paper's tables and supplementary files (Rummagene). Names were converted to human gene symbols, whatever the organism studied; row order is not kept.

Column: 41467_2022_35319_MOESM4_ESM.xlsx-Suppl_Fig_7b-Unnamed_3
Genes (65): ADAMTS4, C3, CCL3, CDKN1C, CFB, CHP2, COXFA4L3, CSF3, CXCL1, CXCL2, CXCL3, CXCL6, CXCL8, DEFB103B, DEFB4A, DLX2, DSC1, EDN2, GPR68, HSPB3, IGF2, IGFBP5, IGFL2, IL17C, IL19, IL23A, IL36G, IRAK2, KRT2, KRT77, LCN2, LMO1, LSP1, NAMPT, NFKBIZ, NID1, OLFML2A, PDZK1IP1, PI3, PKD2L2, PLAT, PRSS22, RHCG, S100A12, S100A7, S100A7A, S100A8, S100A9, SAA1, SAA2, SERPINB3, SERPINB4, SLC6A14, SPON2, SPRR2A, SPRR2B, SPRR2D, SPRR2E, SPRR2F, SPRR2G, STEAP4, TMT1A, TNNI2, WNT6, ZC3H12A

Column: 41467_2022_35319_MOESM4_ESM.xlsx-Suppl_Fig_7c-Unnamed_3
Genes (1462): A4GALT, AADACL2, ABCB6, ABCD1, ABHD6, ABI3BP, ABLIM1, ACACB, ACAP3, ACE2, ACKR3, ACOD1, ACP2, ACSF2, ACTN3, ACTR3B, ACVRL1, ADAM19, ADAM8, ADAMTS4, ADAMTS6, ADAT2, ADCY4, ADGRA3, ADISSP, ADORA2A, ADORA2B, ADPRH, ADPRS, ADSS1, AGPAT5, AIM2, AKAP12, AKR1B1, AKR1B10, AKR1B15, AKR1C1, AKR1C3, AKR1C4, ALDH1A3, ALDH3A2, ALDH4A1, ALKBH2, ALOX15B, AMPD3, AMZ2, ANKLE2, ANKRD16, ANKRD22, ANKRD35, ANKS6, ANLN, ANO4, ANO9, ANP32A, ANTXR2, ANXA2R, APCDD1, APOBEC3A, APOBEC3B, APOBEC3F, APOBEC3G, APOL1, APOL2, APOL3, APOL4, APOL6, AQP10, ARB2A, AREG, ARHGAP25, ARHGEF19, ARHGEF26, ARHGEF4, ARID3B, ARL3, ARL4C, ASB13, ASB2, ASF1B, ASIC1, ASPG, ASPM, ATF3, ATG2A, ATL2, ATP13A3, ATP1B3, ATP6V1E2, ATP9A, AUNIP, AURKA, B2M, B4GALT1, BAALC, BACH1, BAK1, BATF2, BATF3, BCAR1, BCHE, BCL2A1, BCL2L14, BCL3, BEGAIN, BEX1, BEX3, BFSP1, BHLHE41, BID, BIRC2, BIRC3, BIRC5, BLM, BMAL2, BMERB1, BMP2, BMP7, BNIP3, BNIPL, BPGM, BRCA1, BRME1, BSPRY, BST2, BTBD16, BTBD17, BTC, BTN2A2, BTN3A1, BTN3A2, BUB1, BUB1B, C11orf96, C16orf95, C17orf67, C1QTNF1, C1R, C1S, C1orf74, C2, C2CD4A, C3, C4B, CA13, CAB39, CALHM6, CALM3, CAND2, CANT1, CAPN14, CAPN3, CARD11, CARD6, CARHSP1, CASP10, CASP5, CASP7, CASTOR1, CBLN3, CBR1, CBR3, CBX2, CBX5, CCDC106, CCDC134, CCDC34, CCDC68, CCDC71L, CCDC88B, CCK, CCL19, CCL2, CCL21, CCL27, CCL3, CCL3L3, CCL4, CCL5, CCL7, CCL8, CCN2, CCNA2, CCNB1, CCNB2, CD274, CD38, CD40, CD47, CD68, CD70, CD74, CD82, CD83, CDC25C, CDC45, CDC7, CDCA2, CDCA3, CDCA5, CDCA7, CDCA7L, CDCA8, CDCP1, CDH16, CDHR1, CDIP1, CDK1, CDK18, CDKN1C, CDKN2C, CDKN3, CDT1, CDYL2, CEACAM1, CEACAM6, CEBPA, CEBPE, CEMIP2, CENPA, CENPE, CENPF, CENPM, CENPN, CENPP, CENPU, CEP20, CERS6, CFAP300, CFAP92, CFB, CFD, CFH, CFHR3, CFL2, CFLAR, CGAS, CGN, CGNL1, CHAF1A, CHAF1B, CHI3L1, CHI3L2, CHKA, CHODL, CHP2, CHRNA6, CHRNB1, CHST11, CHST2, CIITA, CIMAP1B, CKAP2, CKAP2L, CKB, CKS1B, CKS2, CLDN14, CLDN23, CLDN4, CLDN7, CLIC2, CLIC4, CLIC5, CLU, CLXN, CMPK2, CMTM4, CNOT6L, CNTN1, COL27A1, COQ8A, COXFA4L3, CPAMD8, CPAP, CPNE5, CPNE8, CRABP2, CRB3, CREG2, CREM, CRIP1, CROCC, CSAG1, CSAG2, CSF2, CSF3, CSRNP1, CSRP2, CTDSP2, CTDSPL, CTNNBL1, CTSB, CTSC, CTSH, CTSO, CTSS, CTSV, CX3CL1, CXCL1, CXCL10, CXCL11, CXCL14, CXCL16, CXCL2, CXCL3, CXCL8, CXCL9, CXCR4, CXorf38, CYB561D2, CYBRD1, CYP1B1, CYP27B1, CYP2J2, CYP3A5, CYYR1, D2HGDH, DAB2, DAB2IP, DACT1, DAPL1, DAPP1, DDB2, DDIAS, DDX10, DDX60, DDX60L, DEFB103B, DEFB4A, DENND1A, DENND2B, DENND3, DENND5B, DEPDC1, DEPDC1B, DHODH, DHX58, DIP2C, DIS3L, DLGAP5, DLK2, DLX2, DLX3, DLX5, DLX6, DNAH17, DNAH9, DNAI3, DNAJA1, DNASE1L3, DOK7, DPH5, DRAM1, DSC1, DSCC1, DSG1, DST, DTL, DTX2, DTX3L, DUSP8, DYRK4, DZIP1, E2F1, E2F2, E2F7, EBI3, ECM2, EDN1, EDNRA, EFCAB11, EFCAB7, EFEMP1, EFNA1, EFS, EGFL6, EGLN1, EGLN3, EGR1, EGR3, EHBP1L1, EHD1, EID2B, ELF3, ELL2, ELOVL4, ELOVL7, EMILIN2, EML1, ENGASE, ENO2, ENTPD3, EPB41L1, EPB41L4A, EPGN, EPHA4, EPHB3, EPHB6, EPHX2, EPO, EPSTI1, ERAP1, ERAP2, ERO1A, ETS1, ETV7, EVPLL, EXO1, EXOC3L4, EXPH5, F12, FABP6, FADS3, FAM107A, FAM107B, FAM13A, FAM161A, FAM167B, FAM177A1, FAM216A, FAM78B, FANCA, FANCE, FANCM, FAP, FAS, FBLN5, FBXL16, FBXL5, FBXO5, FBXO6, FCGR3A, FDCSP, FERMT1, FGFBP1, FGFR2, FGFR3, FICD, FLNB, FLRT3, FLT3LG, FMNL1, FOXD1, FOXQ1, FOXRED2, FUT2, FUT3, FZD1, FZD2, G0S2, GABARAPL1, GALM, GALNT5, GAMT, GASK1B, GBP1, GBP2, GBP3, GBP4, GBP5, GBP7, GCA, GCH1, GCLC, GCSH, GDF15, GDPD2, GET1, GIMAP2, GINS1, GINS2, GINS4, GJA4, GJB2, GJB6, GLDC, GLIPR2, GMNN, GNA15, GOLM1, GPC1, GPC2, GPCPD1, GPD2, GPNMB, GPR155, GPR15LG, GPR37L1, GPR68, GPRC5A, GPSM2, GRAMD1A, GRAMD2B, GRHL2, GRTP1, GSAP, GSDMB, GSDMC, GSDMD, GSR, GSTA4, GSTK1, GSTO2, GTSE1, GZMB, H1-1, H1-3, H1-4, H1-5, H2AC12, H2AC13, H2AC14, H2AC15, H2AC16, H2AC17, H2AC20, H2AC8, H2AX, H2AZ1, H2BC11, H2BC3, H2BC9, H3C10, H3C11, H3C12, H3C15, H3C2, H3C4, H3C7, H3C8, H4C1, H4C12, H4C13, H4C2, H4C3, H4C4, H4C5, H4C8, HACD2, HACD3, HADH, HAPLN3, HAUS8, HCAR2, HCAR3, HDX, HELZ2, HENMT1, HERC6, HIRIP3, HJURP, HLA-A, HLA-B, HLA-C, HLA-DMA, HLA-DMB, HLA-DOA, HLA-DOB, HLA-DPA1, HLA-DPB1, HLA-DQA1, HLA-DQA2, HLA-DQB1, HLA-DRA, HLA-DRB1, HLA-DRB3, HLA-DRB4, HLA-DRB5, HLA-E, HLA-F, HLA-G, HMBS, HMGB2, HMGN2, HMMR, HMSD, HNRNPA0, HNRNPDL, HOPX, HPDL, HR, HS2ST1, HSD11B1, HSD17B2, HSD3B7, HSH2D, HSPA2, HSPB2, HSPB3, HTRA1, ICAM1, ICAM2, ID3, IDO1, IER5L, IFI27, IFI30, IFI35, IFI44, IFI44L, IFI6, IFIH1, IFIT1, IFIT2, IFIT3, IFIT5, IFITM1, IFITM2, IFITM3, IFNAR2, IFNGR2, IFNK, IGFBP2, IGFBP5, IGFL1, IGFL2, IGFL3, IGFLR1, IGSF9, IKBKE, IL10RA, IL13RA2, IL15, IL15RA, IL17C, IL18BP, IL18R1, IL1A, IL1B, IL1R2, IL1RN, IL20RA, IL20RB, IL22RA1, IL23A, IL2RB, IL2RG, IL32, IL33, IL36G, IL3RA, IL40, IL4I1, IL4R, IL6, IL6ST, IL7R, IMPA2, IMPDH1, IMPDH2, INCENP, ING5, INHBA, INPP1, INPP5D, INSIG2, IP6K2, IRAK1BP1, IRAK2, IRF1, IRF7, IRS1, ISG15, ISG20, ISM1, ISY1-RAB43, ITGA1, ITGA4, ITGA5, ITGB6, ITGB8, ITPKC, JADE1, JAK2, JAK3, KANK2, KANK4, KATNAL2, KCNJ2, KCNK10, KCNK4, KCNK7, KCTD11, KCTD14, KDM7A, KIAA0586, KIF11, KIF12, KIF14, KIF15, KIF18A, KIF19, KIF20A, KIF20B, KIF23, KIF2C, KIFC1, KITLG, KIZ, KLF7, KLHDC7B, KLHDC8B, KLHDC9, KLHL3, KLK8, KNL1, KNSTRN, KPLCE, KRT1, KRT10, KRT13, KRT15, KRT16, KRT18, KRT2, KRT222, KRT31, KRT34, KRT77, KYNU, LACTB, LAMA3, LAMB3, LAMC2, LAMP3, LAP3, LAYN, LCP1, LGALS7, LGALS9C, LGMN, LGR4, LHX1, LIG1, LIN9, LMCD1, LMNA, LMNB1, LMO1, LMO2, LOX, LRG1, LRPPRC, LRRC20, LRRC3, LRRC32, LRRC49, LSP1, LTB, LY6D, LY6G6C, LY75, LYN, LYNX1, LYPD1, LYPD5, MAB21L4, MAF, MAFA, MAFF, MAGEA2B, MAN1C1, MAOA, MAP2K3, MAP9, MAPK8IP2, MARCKSL1, MAST4, MCAM, MCEE, MCM10, MCM2, MCM3, MCM4, MCM5, MCM6, MCM7, MCUB, MED15, MEGF6, MEI1, MFSD12, MGLL, MIA, MIA2, MIB1, MICB, MIMS2, MIS18A, MKI67, MLKL, MLLT11, MMAB, MMD, MMP1, MMP10, MMP19, MMP25, MMP9, MND1, MORN4, MPP7, MREG, MRGPRX3, MRGPRX4, MROH2A, MSANTD3-TMEFF1, MSC, MSH2, MSRB1, MT1G, MT1H, MT1M, MT1X, MTFR2, MTHFR, MTSS2, MTURN, MUC1, MUC16, MVB12B, MX1, MX2, MXD1, MYBL1, MYCL, MYH10, MYLIP, MYO1B, MYO1G, MYO9B, MYOM3, NABP1, NAGK, NAGS, NAMPT, NANOS3, NAP1L2, NAV2, NAV3, NCAPD2, NCAPD3, NCEH1, NCF2, NDC80, NECAP2, NECTIN2, NEDD4L, NEFL, NEFM, NEK2, NETO2, NEURL1B, NEURL3, NFE2, NFE2L3, NFKB2, NFKBIA, NFKBIE, NFYB, NID1, NINJ1, NKX6-3, NLRC5, NLRP3, NMI, NMU, NNMT, NOCT, NOD2, NOG, NOTCH1, NOTCH4, NR4A3, NRBF2, NRG1, NRK, NRP2, NSG1, NT5C2, NT5C3A, NT5DC2, NT5E, NT5M, NTN1, NTN4, NUAK2, NUB1, NUBPL, NUDT6, NUDT8, NUF2, NUSAP1, OAS1, OAS2, OAS3, OASL, OAZ3, OBSL1, ODAD4, OGDHL, OGFR, OGFRL1, OIP5, OLFML2A, OPTN, ORAI3, OSCP1, OSGEPL1, OSMR, OTUD1, OVOL2, P2RX4, P2RY6, P3H3, P3H4, PAAF1, PADI1, PAGR1, PAK6, PALM2AKAP2, PALMD, PAMR1, PANK1, PAOX, PARD3, PARP12, PARP14, PARP9, PARPBP, PBK, PBX1, PBX4, PCLAF, PCNA, PCOLCE2, PCYOX1, PCYOX1L, PCYT1A, PDCD1LG2, PDCD4, PDE4DIP, PDGFA, PDGFC, PDGFRA, PDK2, PDP1, PDPN, PDZK1IP1, PFKM, PGAP2, PGAP4, PGLYRP4, PGM3, PHF11, PHGDH, PHTF2, PHYHIP, PID1, PIF1, PIK3C2B, PIK3CD, PIK3R2, PIR, PITPNM3, PKD2L2, PKMYT1, PLA2G12A, PLA2G3, PLA2G4A, PLAAT4, PLAU, PLAUR, PLB1, PLEKHA4, PLEKHF1, PLIN2, PLIN4, PLK1, PLK2, PLOD2, PLSCR1, PLSCR4, PLXDC1, PML, PMP22, PNKD, PNMA8A, PNPLA3, PNPO, PODN, PODXL, POLA1, POLE2, POLH, POLR3K, POP5, POU3F1, PPARGC1B, PPFIA4, PPIF, PPP1R3C, PPP2R5B, PPP3CC, PPT1, PRC1, PRDM1, PRDM2, PRDM8, PREPL, PRICKLE1, PRIM1, PRKX, PRMT6, PRODH, PROSER2, PRPS1, PRRT2, PRSS23, PSAT1, PSIP1, PSMB10, PSMB8, PSMB9, PSME1, PSME2, PSRC1, PTAFR, PTHLH, PTPN12, PTPRK, PTPRQ, PTPRS, PTPRU, PTTG1IP, PTTG2, PVR, PXMP4, QKI, QPCT, RAB24, RAB26, RAB32, RAB36, RAB40B, RAB42, RAB43, RAB7B, RACGAP1, RAD51C, RAD51D, RAD54B, RAD54L, RADX, RALA, RALGPS2, RAMP1, RAPGEFL1, RAPH1, RARA, RARRES1, RASGRP1, RASSF6, RBM20, RCAN1, RCCD1, RCL1, RCN2, RDH10, RDH12, REC8, RECQL4, REEP2, RELA, RELB, RFC4, RFC5, RGS2, RHBDF2, RHCG, RHOB, RHOBTB2, RIGI, RILP, RIMS2, RIN1, RIPK2, RIPK3, RIPOR1, RIPOR3, RMI1, RMI2, RNASE7, RNF114, RNF125, RNF152, RNF19B, RNF207, RNF212, RNF213, RNF24, ROBO3, ROBO4, ROM1, ROR1, RPA1, RRAD, RRBP1, RRM1, RRM2, RRS1, RSAD2, RTKN, RTL9, RTN4IP1, RTP4, RTTN, RUMY1, RUMY4, RUNX3, RWDD2A, RXRA, S100A12, S100A7, S100A8, S100A9, SAA1, SAA2, SAA4, SAC3D1, SACK1A, SACK1D, SACK1E, SALL2, SAMD4A, SAMD9, SAMD9L, SAMHD1, SAT1, SATL1, SBNO2, SCARB1, SCARF1, SCLY, SCN2B, SCN4B, SDCBP2, SDHAF3, SEC24A, SECTM1, SELENOM, SEMA5A, SEMA7A, SERPINA3, SERPINB1, SERPINB13, SERPINB2, SERPINB3, SERPINB8, SERPINB9, SERPING1, SESN1, SFRP1, SFT2D2, SGPP2, SH2D3C, SH2D4A, SH3KBP1, SH3TC1, SHMT1, SIDT2, SIGLEC16, SKA3, SLAMF8, SLC10A6, SLC12A7, SLC13A5, SLC15A3, SLC16A3, SLC16A5, SLC25A27, SLC25A28, SLC25A29, SLC28A3, SLC29A1, SLC2A5, SLC2A6, SLC30A7, SLC37A1, SLC39A14, SLC39A8, SLC41A2, SLC43A1, SLC43A2, SLC44A3, SLC44A4, SLC47A2, SLC4A1, SLC4A7, SLC5A1, SLC67A2, SLC6A14, SLC7A11, SLC7A2, SLC7A5, SLC7A8, SLC8B1, SLC9A1, SLC9A7, SLC9B2, SLCO4A1, SLF1, SLFN11, SLFN13, SLITRK6, SMC2, SMCO2, SMO, SMOC1, SMPDL3A, SNN, SNX10, SNX30, SOCS1, SOCS3, SOD2, SOST, SOX6, SP100, SP110, SP140, SP140L, SPAG5, SPARC, SPATA7, SPC24, SPC25, SPHK1, SPINK6, SPOCD1, SPON2, SPRR3, SPSB1, SPTLC3, SQOR, SREBF1, SRGN, SRXN1, SSTR2, ST3GAL1, STARD5, STARD8, STAT1, STAT2, STAT4, STAT5A, STBD1, STEAP4, STING1, STON1, STX11, STXBP1, STYK1, SULF2, SULT1E1, SYNPO, SYT8, SYTL1, TACC2, TAP1, TAP2, TAPBP, TAPBPL, TBC1D1, TBC1D8, TBC1D9, TBX19, TBX21, TCAF2, TCEA3, TCF3, TCF4, TCFL5, TDRD7, TEAD4, TEDC2, TENM2, TENT5A, TEX29, TFDP2, TGFBI, TGM2, TH, THBD, THBS2, THEM5, THRA, THY1, THYN1, TICAM1, TIMELESS, TIMM21, TIMP3, TINF2, TIPE2, TJP2, TLCD2, TLE4, TLR2, TM4SF19, TM7SF3, TMCC3, TMEM106A, TMEM107, TMEM117, TMEM120B, TMEM125, TMEM132A, TMEM143, TMEM158, TMEM171, TMEM201, TMEM217, TMEM237, TMEM37, TMEM40, TMEM52, TMEM62, TMEM87B, TMPRSS3, TMT1A, TMTC4, TNC, TNF, TNFAIP1, TNFAIP2, TNFAIP3, TNFAIP6, TNFAIP8, TNFRSF10C, TNFRSF14, TNFRSF1B, TNFRSF21, TNFRSF6B, TNFRSF8, TNFRSF9, TNFSF10, TNFSF13B, TNIP1, TNIP2, TNNC2, TNNI2, TNS1, TOP2A, TOR1AIP1, TP53AIP1, TPD52L1, TPM2, TPM3, TPX2, TRADD, TRAF1, TRAIP, TRANK1, TREX1, TRIM14, TRIM17, TRIM2, TRIM21, TRIM22, TRIM6, TRIP13, TROAP, TRPM6, TRPV6, TSC22D1, TSC22D2, TSEN2, TSHZ1, TSPAN10, TSPAN15, TTC39C, TTC5, TTK, TUBAL3, TYK2, TYMS, TYSND1, UAP1, UBA7, UBD, UBE2C, UBE2L6, UBE2T, UCP2, UGCG, UGT1A6, UGT1A8, ULBP1, UNC119B, UNC5B, UNC93B1, UNG, USH1G, USP18, USP43, UST, VAMP5, VASN, VAV3, VEGFC, VIPR1, VPS37D, VPS9D1, VSIG8, WARS1, WASHC4, WDHD1, WDR12, WDR35, WDR62, WDR76, WEE1, WFDC2, WNT10A, WNT3A, WNT4, WNT6, WTAP, XAF1, XDH, XIAP, XRCC3, XRN1, ZBED3, ZBP1, ZBTB46, ZC2HC1A, ZC3H7B, ZC3HAV1, ZC4H2, ZCWPW1, ZDHHC23, ZFTRAF1, ZG16B, ZMIZ2, ZMYND15, ZNF114, ZNF185, ZNF267, ZNF30, ZNF362, ZNF395, ZNF462, ZNF503, ZNF573, ZNF771, ZNFX1, ZNRF3, ZSCAN31, ZWINT

Column: 41467_2022_35319_MOESM4_ESM.xlsx-Suppl_Fig_7d-Unnamed_3
Genes (41): ANO1, C1QTNF1, CA2, CALHM4, CCL2, CCL26, CH25H, CISH, CTSC, DUOXA1, EML5, HSD3B1, IFI44L, IGFBP5, IL13RA2, KRT15, KRT19, LOXL4, LRAT, LURAP1L, MMP3, MMP9, NABP1, NELL2, NFE2, NTRK1, P2RY1, PDZK1IP1, PKD2L2, SECTM1, SERPINB13, SERPINB3, SERPINB4, SLC47A2, SLC7A4, SMOC1, THBS1, TNC, TNFRSF6B, TRAPPC3L, TREML2
